Paper: PMC9646308
Source: Rummagene, which extracts columns of genes from supplementary tables. Genes are given as human symbols even where the study used another organism, and not in the table's order.

Column: 6314182.f1.docx-0-Gene; 6314182.f1.docx-1-cuproptosis
Caption: (1) Cuproptosis-related genes. (2) lncRNA corResult. (3) GO. 4. KEGG. (5) uniCox. (6) Model geneCoef. (7) GSEA Result. (8) RT-qPCR  Click here for additional data file
Genes (19): ATP7A, ATP7B, CDKN2A, DBT, DLAT, DLD, DLST, FDX1, GCSH, GLS, LIAS, LIPT1, LIPT2, MTF1, NFE2L2, NLRP3, PDHA1, PDHB, SLC31A1
